Paper: PMC4133349
Source: Rummagene, which extracts columns of genes from supplementary tables. Genes are given as human symbols even where the study used another organism, and not in the table's order.

Column: pone.0105315.pdf-1-Unnamed_0; pone.0105315.s005.xls-Sheet1-Unnamed_1
Caption: performed by reverse transcription polymerase chain reaction (RT-PCR) using the PCR primers shown in **Table S1**  Degenerate oligonucleotide primers used for molecular cloning of S. triporcatus homologs of 16 chicken Z-linked genes. (XLS)  Click here for additional data file
Genes (15): KIF2A, ATP5F1A, ACO1, TMOD1, DMRT1, FER, RNF20, NFIB, NARS1, GHR, RPS6, CHD1, NTRK2, VCP, HMGCR
